Source: Rummagene, which extracts columns of genes from supplementary tables. Genes are given as human symbols even where the study used another organism, and not in the table's order.

Genes (7): ALKBH5 IGF2BP3 YTHDF2 YTHDC1 FTO IGFBP2 METTL3
Column: cancers-16-00727.nxml-Table_1-Gene_Name

Genes (9): ZDHHC3 GCLM EZH2 UBXN1 NR1H3 OPTN CXCL8 FOXM1 CDK1
Column: cancers-16-00727.nxml-Table_1-Downstream_Tagets

Paper: PMC10886660
